Paper: PMC8652050
Gene lists read by software from the paper's tables and supplementary files (Rummagene). Names were converted to human gene symbols, whatever the organism studied; row order is not kept.

Column: DataSheet1.xlsx-Table_S2-Supplementary_Table_2_Spearman_correlation_between_splicing_factors_and_irAE_ROR
Caption: Click here for additional data file
Genes (12): CLK3, DDX42, DDX5, DHX16, KIN, LSM8, PRPF18, RBM4, RBM8A, THOC5, THRAP3, ZC3H11A

Column: DataSheet1.xlsx-Table_S3-Supplementary_Table_3_Spearman_correlation_between_splicing_frequency_and_irAE_ROR
Caption: Click here for additional data file
Genes (642): AARD, ABAT, ABCB1, ABCC3, ABLIM2, ACOXL, ACSL6, ACTR10, ACY3, ADAM10, ADAM18, ADAM2, ADAMTS19, ADARB1, ADGB, ADGRG7, ADIG, AGT, AGXT, AIM2, AIRE, AKR7L, ALAS2, ALDOB, ALOX15, ALYREF, AMD1, AMY1A, AMY1B, ANGPTL1, ANKRD34B, ANKRD37, ANKRD50, ANKRD7, ANTXR1, ANXA13, AP3B1, AP5Z1, APCDD1, APLNR, APOA4, APOBEC3H, ARHGAP28, ARHGAP30, ARHGEF33, ARIH1, ARSL, ASAH1, ASPDH, ATP2B2, ATP5F1D, ATP5MC2, ATP6V0A4, ATP6V1E2, ATP6V1G1, ATP7A, AWAT2, BACC1, BBS9, BEND7, BIN1, BLVRA, BMPR2, BNIPL, BUD23, C10orf88, C14orf39, C21orf91, C22orf15, CABIN1, CAMKV, CAND1, CARD8, CBLN3, CC2D1B, CCDC144A, CCDC169, CCL19, CCL25, CCN5, CCR2, CD164L2, CD19, CD2, CD244, CD27, CD52, CD79B, CD8A, CD8B, CDA, CDC23, CDH26, CDH7, CDHR2, CEBPG, CENPC, CEP15, CEP63, CHAT, CHDH, CHIT1, CHMP4A, CHRNA4, CHST13, CHST5, CIB4, CILP2, CITED2, CKMT2, CLDND2, CLEC10A, CLEC12B, CLEC2D, CLNK, CLPX, CLUL1, CLVS1, CLXN, CLYBL, CNOT12, CNR2, CNTN3, CNTNAP2, COBL, COL25A1, COL6A5, COMMD10, COMP, CPAMD8, CPE, CPLANE1, CPLX1, CPNE6, CPOX, CREB3, CREB3L4, CRIP3, CRIPT, CRISP1, CRTAC1, CRTAM, CRTAP, CRYGN, CSH2, CSMD2, CSNK1E, CSRP1, CTHRC1, CTSK, CXCR6, CXXC5, CYP24A1, CYP2B6, CYP4B1, CYP4F11, CYP4F3, CYSLTR1, DAO, DCAF12L2, DCTN5, DDOST, DDX43, DEUP1, DEXI, DGCR6L, DNAH1, DNAI3, DNAJC22, DNAJC5B, DNASE2B, DPEP1, DRG1, DTNB, DTNBP1, DUSP10, ECT2L, EDARADD, EDEM2, EFCAB13, EIF4EBP1, ELAPOR2, ELF5, ENPP7, ERBB2, ERP27, ESRRB, EXO5, EXOC3L4, FAM117A, FAM171A1, FAM174B, FAM234B, FAM241B, FAM9A, FASLG, FAXC, FBF1, FBLN1, FBLN2, FBXO10, FBXW5, FCRL2, FES, FGFR3, FGFR4, FNTB, FRG2B, FRMD3, FSTL1, FSTL4, FXN, FYCO1, G6PD, GAL3ST1, GALM, GARS1, GATA2, GATA3, GATM, GCNT2, GDA, GFRA3, GIPC2, GLYCTK, GMPR, GNAI1, GNB5, GP6, GPATCH3, GPNMB, GPR143, GPR35, GPRC6A, GPT, GRAMD1B, GRAP2, GRIP1, GRK3, GRM8, GSK3A, GYPE, GZMH, GZMM, H4C16, HACD1, HAUS1, HCLS1, HDX, HHAT, HKDC1, HLA-DPA1, HMCN1, HNF4G, HS3ST5, HSBP1, HSDL1, HSFY1, HSFY2, HSPB6, HTN1, HTR3B, HYLS1, ICOS, IGFBP1, IL17B, IL17RB, IL21R, IL22RA2, IL31RA, IL36RN, INO80B, IRX3, IRX4, IRX6, ITFG1, ITGA7, ITGA8, ITIH6, ITLN2, ITPKB, JAKMIP1, KALRN, KCNE1, KCTD19, KDM5B, KLC4, KLHDC8B, KLHL25, KLK2, KLRC1, KLRF1, KLRK1, KRT13, KRT14, KRT27, KRT5, KSR2, LEAP2, LEKR1, LINGO2, LIPG, LRCH1, LRFN3, LRPAP1, LRRC2, LVRN, LY6K, LY9, LYPD3, MAGEB16, MAGI1, MAMDC2, MAN1A2, MAP3K3, MARCHF11, MASP1, MATK, MBD2, MCRIP2, MESP1, MESP2, METTL14, MIPOL1, MLH1, MLXIPL, MORC2, MOXD1, MPG, MPHOSPH8, MPO, MROH7, MRPL17, MRPL20, MRPL23, MRPL50, MRTO4, MS4A15, MS4A4E, MTCP1, MTMR3, MTTP, MUC15, MVP, MYH10, MYH15, MYO7B, MYOM1, MYORG, N4BP2, NAPSA, NCAPD2, NCR3, NDRG3, NDST4, NDUFA5, NEDD9, NELL1, NEU4, NEXMIF, NFKBIB, NGFR, NIBAN1, NIN, NKD1, NLRP12, NME1, NMT2, NOP16, NOP53, NPHP3, NR1H2, NR1H3, NRDC, NRIP3, NRK, NT5E, NTF4, NUBP2, OAZ2, OAZ3, ODF2L, OLIG1, OSTC, OTOGL, OXCT1, P2RX1, P2RX4, P2RY8, P4HA3, P4HB, PACSIN3, PAK5, PAPSS1, PARG, PASD1, PASK, PAX9, PCK1, PCP2, PDE10A, PDIA6, PDZK1, PERM1, PGBD2, PGS1, PHF13, PHGDH, PHYHIPL, PIK3R4, PIPOX, PITHD1, PKHD1L1, PKP1, PLA2G2C, PLA2G4D, PLCD3, PLD2, PLD3, PNPLA5, PNRC2, POLG2, POSTN, PPP1R2, PPP1R7, PRAP1, PRB3, PRCC, PRDM6, PRIM2, PRMT6, PROX1, PRPF40B, PRRC1, PRTFDC1, PRX, PSG1, PSG2, PSG8, PSMD8, PTGES, PYHIN1, PYROXD2, R3HCC1, RAB24, RAB38, RAC2, RAC3, RANBP9, RBM11, RBM20, RBMS3, RCL1, RDH5, REG1B, RENBP, RFESD, RIDA, RILPL1, RIMS2, RLN2, RNASEL, RNF126, RNF135, RNF212, RPL11, RPL38, RPL3L, RPP25, RPS6KL1, RPS8, RRP1, RRP36, RUNDC3B, RUVBL1, SAPCD1, SAXO2, SC5D, SCGB1A1, SCGB3A2, SCIN, SCNN1B, SCPEP1, SCUBE3, SDF2, SDK1, SEC16B, SELL, SEMA3D, SEPTIN1, SERPINB4, SERTAD3, SFTPA1, SFTPD, SGK1, SGK2, SH2D1A, SHBG, SHD, SHROOM2, SIRPG, SIX1, SLC13A1, SLC13A5, SLC19A1, SLC19A3, SLC22A14, SLC25A17, SLC25A21, SLC25A34, SLC25A4, SLC26A4, SLC26A5, SLC28A1, SLC38A6, SLC38A8, SLC46A2, SLC5A9, SLC7A9, SLFN12, SLITRK5, SMAD7, SNCA, SNORC, SNX1, SPAG6, SPART, SPATA2L, SPMAP2, SPMIP8, ST8SIA6, STAP1, STEAP4, SVOP, SYBU, SYCP1, SYCP2, SYCP2L, SYT14, SYTL3, TALDO1, TATDN2, TBKBP1, TBX1, TBX21, TBX22, TBX5, TCEAL8, TCEAL9, TCERG1L, TEX14, TFAP2B, TFAP2C, TFAP2D, TFR2, THEMIS, TIGIT, TIMM8B, TKT, TLX1, TM4SF20, TM6SF2, TMBIM4, TMC2, TMED3, TMEM109, TMEM132B, TMEM204, TMEM222, TMEM40, TMEM43, TMEM82, TNFRSF11B, TNFRSF13B, TNFSF12, TOMM22, TOMM70, TOX4, TP53RK, TP63, TPSD1, TPTE2, TRAF3IP3, TRAFD1, TRIM15, TRIM47, TRIM6, TRUB1, TSPAN19, TTBK1, TTC7B, TUSC3, TXNDC9, TYW2, UBASH3A, UBE2M, UBTF, UCK1, UFM1, UMOD, UNC93A, UQCC2, USH1C, USP13, USP44, USP6, USP7, VEGFB, VIP, WFDC6, WNT5B, WWC3, XAGE1A, XAGE1B, XAGE3, XPNPEP2, YIF1B, ZACN, ZAP70, ZBED3, ZBTB14, ZC2HC1A, ZC4H2, ZCWPW1, ZFR, ZIC2, ZIC3, ZNF331, ZNF347, ZNF417, ZNF518B, ZNF550, ZNF571, ZNF605, ZNF611, ZNF691, ZNF750, ZNF829, ZNF839, ZNF841, ZSCAN23, ZSCAN9

Column: DataSheet1.xlsx-Table_S3-Unnamed_1
Caption: Click here for additional data file
Genes (642): AARD, ABAT, ABCB1, ABCC3, ABLIM2, ACOXL, ACSL6, ACTR10, ACY3, ADAM10, ADAM18, ADAM2, ADAMTS19, ADARB1, ADGB, ADGRG7, ADIG, AGT, AGXT, AIM2, AIRE, AKR7L, ALAS2, ALDOB, ALOX15, ALYREF, AMD1, AMY1A, AMY1B, ANGPTL1, ANKRD34B, ANKRD37, ANKRD50, ANKRD7, ANTXR1, ANXA13, AP3B1, AP5Z1, APCDD1, APLNR, APOA4, APOBEC3H, ARHGAP28, ARHGAP30, ARHGEF33, ARIH1, ARSL, ASAH1, ASPDH, ATP2B2, ATP5F1D, ATP5MC2, ATP6V0A4, ATP6V1E2, ATP6V1G1, ATP7A, AWAT2, BACC1, BBS9, BEND7, BIN1, BLVRA, BMPR2, BNIPL, BUD23, C10orf88, C14orf39, C21orf91, C22orf15, CABIN1, CAMKV, CAND1, CARD8, CBLN3, CC2D1B, CCDC144A, CCDC169, CCL19, CCL25, CCN5, CCR2, CD164L2, CD19, CD2, CD244, CD27, CD52, CD79B, CD8A, CD8B, CDA, CDC23, CDH26, CDH7, CDHR2, CEBPG, CENPC, CEP15, CEP63, CHAT, CHDH, CHIT1, CHMP4A, CHRNA4, CHST13, CHST5, CIB4, CILP2, CITED2, CKMT2, CLDND2, CLEC10A, CLEC12B, CLEC2D, CLNK, CLPX, CLUL1, CLVS1, CLXN, CLYBL, CNOT12, CNR2, CNTN3, CNTNAP2, COBL, COL25A1, COL6A5, COMMD10, COMP, CPAMD8, CPE, CPLANE1, CPLX1, CPNE6, CPOX, CREB3, CREB3L4, CRIP3, CRIPT, CRISP1, CRTAC1, CRTAM, CRTAP, CRYGN, CSH2, CSMD2, CSNK1E, CSRP1, CTHRC1, CTSK, CXCR6, CXXC5, CYP24A1, CYP2B6, CYP4B1, CYP4F11, CYP4F3, CYSLTR1, DAO, DCAF12L2, DCTN5, DDOST, DDX43, DEUP1, DEXI, DGCR6L, DNAH1, DNAI3, DNAJC22, DNAJC5B, DNASE2B, DPEP1, DRG1, DTNB, DTNBP1, DUSP10, ECT2L, EDARADD, EDEM2, EFCAB13, EIF4EBP1, ELAPOR2, ELF5, ENPP7, ERBB2, ERP27, ESRRB, EXO5, EXOC3L4, FAM117A, FAM171A1, FAM174B, FAM234B, FAM241B, FAM9A, FASLG, FAXC, FBF1, FBLN1, FBLN2, FBXO10, FBXW5, FCRL2, FES, FGFR3, FGFR4, FNTB, FRG2B, FRMD3, FSTL1, FSTL4, FXN, FYCO1, G6PD, GAL3ST1, GALM, GARS1, GATA2, GATA3, GATM, GCNT2, GDA, GFRA3, GIPC2, GLYCTK, GMPR, GNAI1, GNB5, GP6, GPATCH3, GPNMB, GPR143, GPR35, GPRC6A, GPT, GRAMD1B, GRAP2, GRIP1, GRK3, GRM8, GSK3A, GYPE, GZMH, GZMM, HACD1, HAUS1, HCLS1, HDX, HHAT, HKDC1, HLA-DPA1, HMCN1, HNF4G, HS3ST5, HSBP1, HSDL1, HSFY1, HSFY2, HSPB6, HTN1, HTR3B, HYLS1, ICOS, IGFBP1, IL17B, IL17RB, IL21R, IL22RA2, IL31RA, IL36RN, INO80B, IRX3, IRX4, IRX6, ITFG1, ITGA7, ITGA8, ITIH6, ITLN2, ITPKB, JAKMIP1, KALRN, KCNE1, KCTD19, KDM5B, KLC4, KLHDC8B, KLHL25, KLK2, KLRC1, KLRF1, KLRK1, KRT13, KRT14, KRT27, KRT5, KSR2, LEAP2, LEKR1, LINGO2, LIPG, LRCH1, LRFN3, LRPAP1, LRRC2, LVRN, LY6K, LY9, LYPD3, MAGEB16, MAGI1, MAMDC2, MAN1A2, MAP3K3, MARCHF11, MASP1, MATK, MBD2, MCRIP2, MESP1, MESP2, METTL14, MIPOL1, MLH1, MLXIPL, MORC2, MOXD1, MPG, MPHOSPH8, MPO, MROH7, MRPL17, MRPL20, MRPL23, MRPL50, MRTO4, MS4A15, MS4A4E, MTCP1, MTMR3, MTTP, MUC15, MVP, MYH10, MYH15, MYO7B, MYOM1, MYORG, N4BP2, NAPSA, NCAPD2, NCR3, NDRG3, NDST4, NDUFA5, NEDD9, NELL1, NEU4, NEXMIF, NFKBIB, NGFR, NIBAN1, NIN, NKD1, NLRP12, NME1, NMT2, NOP16, NOP53, NOX5, NPHP3, NR1H2, NR1H3, NRDC, NRIP3, NRK, NT5E, NTF4, NUBP2, OAZ2, OAZ3, ODF2L, OLIG1, OSTC, OTOGL, OXCT1, P2RX1, P2RX4, P2RY8, P4HA3, P4HB, PACSIN3, PAK5, PAPSS1, PARG, PASD1, PASK, PAX9, PCK1, PCP2, PDE10A, PDIA6, PDZK1, PERM1, PGBD2, PGS1, PHF13, PHGDH, PHYHIPL, PIK3R4, PIPOX, PITHD1, PKHD1L1, PKP1, PLA2G2C, PLA2G4D, PLCD3, PLD2, PLD3, PNPLA5, PNRC2, POLG2, POSTN, PPP1R2, PPP1R7, PRAP1, PRB3, PRCC, PRDM6, PRIM2, PRMT6, PROX1, PRPF40B, PRRC1, PRTFDC1, PRX, PSG1, PSG2, PSG8, PSMD8, PTGES, PYHIN1, PYROXD2, R3HCC1, RAB24, RAB38, RAC2, RAC3, RANBP9, RBM11, RBM20, RBMS3, RCL1, RDH5, REG1B, RENBP, RFESD, RIDA, RILPL1, RIMS2, RLN2, RNASEL, RNF126, RNF135, RNF212, RPL11, RPL38, RPL3L, RPP25, RPS6KL1, RPS8, RRP1, RRP36, RUNDC3B, RUVBL1, SAPCD1, SAXO2, SC5D, SCGB1A1, SCGB3A2, SCIN, SCNN1B, SCPEP1, SCUBE3, SDF2, SDK1, SEC16B, SELL, SEMA3D, SEPTIN1, SERPINB4, SERTAD3, SFTPA1, SFTPD, SGK1, SGK2, SH2D1A, SHBG, SHD, SHROOM2, SIRPG, SIX1, SLC13A1, SLC13A5, SLC19A1, SLC19A3, SLC22A14, SLC25A17, SLC25A21, SLC25A34, SLC25A4, SLC26A4, SLC26A5, SLC28A1, SLC38A6, SLC38A8, SLC46A2, SLC5A9, SLC7A9, SLFN12, SLITRK5, SMAD7, SNCA, SNORC, SNX1, SPAG6, SPART, SPATA2L, SPMAP2, SPMIP8, ST8SIA6, STAP1, STEAP4, SVOP, SYBU, SYCP1, SYCP2, SYCP2L, SYT14, SYTL3, TALDO1, TATDN2, TBKBP1, TBX1, TBX21, TBX22, TBX5, TCEAL8, TCEAL9, TCERG1L, TEX14, TFAP2B, TFAP2C, TFAP2D, TFR2, THEMIS, TIGIT, TIMM8B, TKT, TLX1, TM4SF20, TM6SF2, TMBIM4, TMC2, TMED3, TMEM109, TMEM132B, TMEM204, TMEM222, TMEM40, TMEM43, TMEM82, TNFRSF11B, TNFRSF13B, TNFSF12, TOMM22, TOMM70, TOX4, TP53RK, TP63, TPSD1, TPTE2, TRAF3IP3, TRAFD1, TRIM15, TRIM47, TRIM6, TRUB1, TSPAN19, TTBK1, TTC7B, TUSC3, TXNDC9, TYW2, UBASH3A, UBE2M, UBTF, UCK1, UFM1, UMOD, UNC93A, UQCC2, USH1C, USP13, USP44, USP6, USP7, VEGFB, VIP, WFDC6, WNT5B, WWC3, XAGE1A, XAGE1B, XAGE3, XPNPEP2, YIF1B, ZACN, ZAP70, ZBED3, ZBTB14, ZC2HC1A, ZC4H2, ZCWPW1, ZFR, ZIC2, ZIC3, ZNF331, ZNF347, ZNF417, ZNF518B, ZNF550, ZNF571, ZNF605, ZNF611, ZNF691, ZNF750, ZNF829, ZNF839, ZNF841, ZSCAN23, ZSCAN9

Column: DataSheet1.xlsx-Table_S4-Unnamed_1
Caption: Click here for additional data file
Genes (889): ABCC5, ABCF3, ABI2, ABLIM1, ACAA2, ACADVL, ACAP1, ACKR1, ACP5, ACSL3, ACSS2, ACTR10, ADAM10, ADAM15, ADPGK, ADSS2, AGA, AGAP3, AGBL5, AGFG2, AGO1, AGT, AGTRAP, AHSA1, AK3, AKR1A1, AKT1, AKT2, ALDH18A1, ALDH1A3, ALDH2, ALDOA, AMZ2, ANKRD13D, ANKRD37, ANKRD50, ANP32A, ANXA5, APOBEC3G, AREL1, ARHGAP10, ARHGEF10L, ARHGEF19, ARID4B, ARIH1, ARL6IP4, ASAH1, ASCC2, ATF3, ATG10, ATG101, ATG14, ATP2C1, ATP5F1D, ATP5F1E, ATP5MC3, ATP5MF, ATP5PF, ATP6AP1, ATP6V0B, ATP6V1D, ATP6V1G1, ATP6V1H, ATP7A, ATP8B2, ATXN7, ATXN7L3, AZI2, B3GALT4, B4GALT3, BAHD1, BASP1, BATF, BCAP29, BCAS4, BCAT2, BCKDHA, BID, BIN1, BLVRA, BMF, BNIP2, BPTF, BRD9, BSCL2, BSG, BTBD6, BYSL, BZW2, C12orf76, C1orf35, C2orf68, C5orf22, CA2, CALHM6, CALML4, CALU, CAMK2N1, CAP1, CAPN1, CAPN5, CAPNS1, CAPZB, CARD8, CASP9, CC2D1B, CCDC102A, CCDC107, CCL14, CCL19, CCL20, CCND3, CCNDBP1, CD2, CD27, CD3E, CD46, CD79A, CD83, CDA, CDC42EP1, CDC42EP3, CDC42SE1, CDH3, CEBPG, CENPV, CEP104, CEP131, CEP15, CEP63, CERCAM, CES2, CHD3, CHD4, CHD8, CHDH, CHFR, CHKB, CHSY1, CISD1, CITED2, CLASRP, CLIP1, CLK2, CLK3, CLMB, CLPTM1L, CLTA, CMC2, CNBP, CNPY3, CNTROB, COA4, COMMD1, COMMD7, COPA, COPB2, COPG1, COPS7A, COPZ1, CORO1B, COX4I1, COX5A, COX5B, COX7B, CPNE1, CPSF4, CPZ, CRABP2, CREB3L2, CRELD2, CRNKL1, CROCC, CSDE1, CSK, CSNK1D, CSNK1G2, CST7, CTBP2, CTNNBIP1, CTSC, CTSW, CUL7, CXCL13, CXXC5, CYB5R2, CYBC1, CYP51A1, CYTH1, DAP3, DBNDD2, DBNL, DCAKD, DCBLD2, DDOST, DDX39B, DDX5, DDX51, DDX55, DDX56, DEF6, DEGS1, DENND10, DERL2, DICER1, DNAAF10, DNAJA4, DNAJC14, DNAJC21, DNAJC25, DNAJC4, DPP7, DPY30, DRAP1, DTNB, DYRK1A, DYRK1B, ECI1, EDEM1, EEPD1, EFEMP2, EGLN2, EID1, EIF1AD, EIF2AK3, EIF2AK4, EIF2B5, EIF2D, EIF4A1, EIF4G1, ELF2, ELOA, ELOVL5, ELP2, EMC10, EMILIN1, EMILIN2, ENOSF1, ENPP2, ENTPD4, EOGT, EOLA1, EOLA2, ERCC1, ERCC2, ERGIC2, ERLEC1, ERP29, ETV3, EVL, EXO5, FAAP20, FAAP24, FAHD2B, FAM117A, FAM171A1, FAM174B, FAM20B, FAM234B, FAM89B, FAU, FAXC, FBH1, FBL, FBLN1, FBRS, FBXO32, FBXO6, FBXW2, FCF1, FECH, FKBP7, FLNA, FLYWCH2, FNBP1, FNDC10, FOXK2, FTSJ3, FXR1, FYCO1, FZD6, GAA, GABARAP, GALNT11, GANAB, GBP4, GCFC2, GGA2, GGCT, GLMP, GM2A, GMFG, GMPPB, GNAS, GNG10, GNL2, GNL3, GNPTAB, GOLGA2, GOLGA3, GOLGA7, GORASP2, GOT1, GPN2, GPNMB, GPR75-ASB3, GPX8, GRAMD1A, GRK3, GRN, GSK3A, GSN, GSTK1, GTF2A2, GTF2I, GTF3A, GTF3C1, GTPBP2, GTPBP3, H2BC12L, H4C14, HAT1, HAUS3, HAX1, HBP1, HDHD3, HDLBP, HEATR5A, HECTD1, HERPUD1, HEXA, HEXIM1, HGH1, HIF1AN, HIGD1A, HINT1, HK1, HLA-DQB2, HMCN1, HMGN2, HNRNPC, HNRNPU, HOXC6, HPS1, HPS3, HRAS, HYLS1, ICMT, ID2, IER3IP1, IGF1R, IGF2R, IL17RB, IL32, INO80B, INTS11, IP6K2, IQGAP1, IRF9, IRX3, ISCA2, ISYNA1, ITPKB, JKAMP, JMJD4, JMJD7, JMJD8, KCNS3, KDM5A, KDM5B, KHNYN, KIF13A, KIN, KLHDC8B, KLHL25, KLHL7, KMT5B, KPNB1, KRABD5, KREMEN1, KRI1, KRT14, KRT15, KRT5, LAGE3, LAT, LCK, LCP1, LDAF1, LDB1, LDLRAP1, LGALS8, LGR4, LIMCH1, LIMD2, LINS1, LMAN1, LOXL1, LRFN4, LRIF1, LRPAP1, LRRC23, LRRC41, LSM2, LY6E, LYRM1, LYSET, LZTS2, MAF1, MAGED2, MAGI1, MAN2B1, MAP3K3, MAP3K6, MAP4K2, MAPKAP1, MAST3, MAX, MBOAT7, MBTPS1, MCRS1, MDM2, MEAF6, MESD, METTL1, METTL25, METTL26, METTL6, METTL9, MFSD1, MFSD11, MGAT1, MGAT4B, MGP, MICOS10, MIMS2, MKKS, MKLN1, MLPH, MMS19, MNAT1, MOB3B, MOGS, MORF4L2, MOSPD1, MPC1, MPG, MPHOSPH10, MPI, MRPL17, MRPL23, MRPL34, MRPL4, MRPL53, MRPS23, MSH6, MSTO1, MTA1, MTA3, MTCH1, MTX2, MXRA7, MYLIP, MYORG, MZB1, MZT2A, N4BP1, NAA50, NAGA, NAIF1, NANS, NAP1L1, NARF, NAT9, NCOR2, NDRG1, NDRG2, NDST2, NDUFA10, NDUFB6, NDUFS7, NFYA, NFYC, NHLRC1, NIBAN2, NME3, NMRAL1, NMT2, NOL3, NOMO2, NPC2, NR1H2, NT5E, NUCB1, NUCB2, NUDT19, NUMA1, NUP155, NVL, OAF, ODF2L, OGFOD3, ORMDL1, OS9, OSTC, OTUD5, OTUD7B, OTULIN, OXLD1, P2RX4, P3H3, P4HA1, PABPC1, PABPC4, PACC1, PACSIN3, PAK4, PANK1, PARD6G, PARK7, PARN, PBX2, PCGF2, PCGF3, PCGF5, PCMTD1, PDCD6, PDGFRL, PDIA3, PDIA6, PDK2, PDLIM5, PGBD2, PGCKA1, PGD, PGK1, PGS1, PHETA2, PHF12, PHF8, PHKG2, PI4KB, PIGP, PIK3AP1, PIK3C3, PIP4K2C, PIP5K1A, PLBD2, PLCD3, PLD3, PLD6, PLEKHO1, PLPP5, POLB, POLE4, POLR1C, POLR2A, POLR2F, POLRMT, POMT2, POP4, PPCDC, PPHLN1, PPIE, PPM1M, PPP1R7, PPP2R2D, PPP2R5C, PPP2R5D, PPP3CC, PPP4C, PPP4R3A, PPT1, PRDM2, PRKAR1A, PRKCA, PRKCD, PRKCH, PRKD3, PRPF18, PRUNE1, PSAP, PSMA4, PSMB4, PSMC5, PSMD13, PSMD3, PSME2, PTK2, PTK7, PTOV1, PTP4A1, PTP4A2, PTPN1, PTPRCAP, PXMP2, PYCR1, PYCR2, PYGO2, PYROXD2, RAB13, RAB27A, RAB34, RAB38, RAB4B, RAC3, RAD1, RAD51C, RAI14, RALGAPB, RANGRF, RARRES1, RBBP4, RBM8A, RBMS1, RCAN3, RECQL5, RETREG3, REV1, RFXANK, RGS10, RHOBTB2, RHOQ, RHOT2, RIDA, RILPL2, RIT1, RNASEL, RNF10, RNF135, RNF144B, RNF181, RNF2, RNF31, RNH1, RNMT, RPAP3, RPL11, RPL13, RPL17, RPL22, RPL27A, RPL31, RPL37, RPL39, RPL4, RPLP1, RPN1, RPN2, RPS11, RPS18, RPS20, RPS21, RPS25, RPS26, RPS29, RPS3, RPS6KC1, RSRC2, RTKN, RTRAF, RWDD2B, RWDD4, RXYLT1, RYBP, RYK, S100A4, SAP18, SAR1A, SAT1, SCAF8, SCLY, SCP2, SCPEP1, SDAD1, SDF4, SEC11A, SEC22B, SEC23B, SEC24C, SEC31A, SELENOH, SELENON, SEMA4C, SEMA4F, SERF2, SERTAD2, SERTAD3, SGSH, SGSM3, SH3BP5, SHFL, SHISA5, SIPA1, SKP1, SLC1A5, SLC25A3, SLC25A37, SLC35D1, SLC35F5, SLC38A6, SLC39A13, SLC39A14, SLC39A6, SLC39A7, SLC50A1, SLC66A1, SLC71A2, SLTM, SMAD2, SMARCA1, SMARCC1, SMARCC2, SMARCD2, SMIM30, SMIM7, SMUG1, SNAP23, SNAPC5, SNRNP70, SNRPE, SNX1, SNX25, SOAT1, SOX9, SPART, SPATS2, SPG21, SPIDR, SREK1IP1, SRP14, SRP19, SRP54, SRP68, SRPRA, SRRM1, SRSF7, SSR1, SSR2, SSR4, SSU72, ST3GAL4, STAT2, STIM2, STING1, STPG1, STT3B, STUB1, STYXL1, SUMO3, SUPT7L, SWI5, SYTL1, TAF12, TAF8, TALDO1, TARBP2, TBC1D10A, TBC1D22B, TBC1D9, TBCD, TBL3, TCF3, TDRKH, TENT5B, TENT5C, TFAP2A, TFAP2C, TFPT, TGIF1, TGOLN2, THAP7, THRAP3, TIFA, TIMMDC1, TIPE1, TJAP1, TKT, TLE1, TLE3, TLK2, TM9SF1, TMC6, TMCO4, TMED3, TMEM101, TMEM109, TMEM138, TMEM176A, TMEM176B, TMEM185A, TMEM205, TMEM258, TMEM268, TMEM39A, TMEM87A, TMT1B, TMUB1, TNK2, TOP2B, TP53RK, TPGS2, TPM3, TPSB2, TPT1, TRAF7, TRAPPC12, TRAPPC13, TREX1, TRIM13, TRIM28, TRIP12, TRIT1, TRMT112, TSC22D2, TSC22D4, TSEN34, TSFM, TSLIG1, TSPAN14, TTC8, TUSC3, TXLNA, TXNDC15, TXNDC5, UBAP2L, UBE2F, UBE2Q1, UBE4B, UBR5, UCP2, UHMK1, ULK3, UMAD1, UNC119, UQCR10, UQCRFS1, UQCRH, UQCRQ, USF2, USP13, USP21, USP27X, USP34, USP48, UTP6, UVRAG, VCF2, VDAC1, VLDLR, VPS37C, VPS72, VTI1B, WBP1, WDR26, WIPI2, WNT5B, WRNIP1, WWC3, XRCC6, XYLT2, YBX3, YLPM1, YTHDF2, ZBED3, ZBTB35, ZBTB42, ZBTB48, ZC3HAV1, ZCCHC2, ZDHHC16, ZDHHC18, ZFP36L2, ZNF146, ZNF213, ZNF217, ZNF266, ZNF444, ZNF511, ZNF518B, ZNF574, ZNF609, ZNF672, ZNF7, ZNF721, ZNF740, ZNF84, ZNHIT1, ZSWIM8
